Paper: PMC8972219
Gene lists read by software from the paper's tables and supplementary files (Rummagene). Names were converted to human gene symbols, whatever the organism studied; row order is not kept.

Column: tbac006.nxml--Unnamed_0
Caption: receptor 1 (ROR1), mucin 1 (MUC1), glypican-3 (GPC3), delta-like ligand 3 (DLL3), and PD-L1. **Table 1**  Summary of clinical trials of CAR T-cell therapy in lung cancerCD276CEADLL3EGFRGPC3HER2MSLNMUC1PD-L1PD-L1, CD80/CD86PSMAROR1TnMUC1HER2, MSLN, Lewis-Y, PSCA, MUC1, GPC3, AXL, EGFR, B7-H3, Claudin 18.2MAGE-A1, MAGE-A4, MUC1, GD2, MSLN
Genes (10): CD274, CD276, DLL3, EGFR, ERBB2, FOLH1, GPC3, MSLN, MUC1, ROR1
